Source: Rummagene, which extracts columns of genes from supplementary tables. Genes are given as human symbols even where the study used another organism, and not in the table's order.

Genes (161): ABCA10 AMZ2 ANAPC1 ANKRD26 ARB2A ATF4 AURKA BMS1 BTN2A1 BZW1 C10orf88 CA5B CALU CBX3 CCT6A CHCHD7 CHP1 CLUH COX20 CXCR2 DDX11 DSTN DTWD2 DTX2 EEF1A1 EEF1B2 EEF2KMT EIF3E EIF3F EIF4A2 EIF4B FAHD2B FANCD2 FARSB FBXO25 FCF1 FNBP1 GAPDH GBA1 GNL3L GOLGA2 GON4L GPHRA GUSB HERC2 HMGB1 HNRNPA1 HNRNPA3 HNRNPC HSD17B7 HTATSF1 IK INTS4 IPO5 KCTD5 KMT5A LDHA LGALS14 LRRC37B LRRFIP1 LSP1 MCTS1 MORF4L1 MRPS31 MSL3 MST1 MSTO1 MYL12B NAP1L4 NONO NPM1 NRBF2 NUS1 PAK2 PDCD2 PDCD6 PDCL3 PDIA3 PDPR PDXDC1 PGAM1 PKD1 PLEKHA8 PMS2 PPIL4 PPP1R2 PRR13 PSMC5 PSMC6 PVRIG RABGEF1 RAC1 RALGAPA1 RNF216 RNF5 RPL10 RPL10A RPL13 RPL13A RPL14 RPL17 RPL21 RPL23A RPL26 RPL27A RPL32 RPL36A RPL37 RPL38 RPL5 RPL6 RPL7 RPL7A RPLP0 RPLP1 RPS12 RPS14 RPS15 RPS2 RPS20 RPS24 RPS26 RPS27 RPS27A RPS28 RPS3A RPS4X RPS7 RPS8 RPSA RRN3 RSL24D1 SBDS SDAD1 SDHA SEC14L1 SEPTIN7 SET SIMC1 SMG1 SMPD4 SORD SRP9 TBC1D2B TEKT4 THOC3 TLK1 TMSB4X TOMM20 TPM3 TTC3 UBE2C USP32 WHAMM YBX1 ZNF37A ZNF420 ZNF746 ZNF777 ZNF799 ZNF816
Column: 13059_2021_2402_MOESM2_ESM.xlsx-Table_S2-Additional_file_2_Table_S2_The_m6A_levels_of_pseudogenes_and_their_cognate_protein-coding_genes_in_GM12878_cell_line
Caption: the annotations from GENCODE, Vega, and psiCube [30] databases to compile a list of 1**2**  Additional file 2: Table S1. The list of pseudogenes and their cognate protein-coding genes. Table S2. The m6A levels of pseudogenes and their cognate protein-coding genes in GM12878 cell line. Table S3. The m6A levels of pseudogenes and their cognate protein-coding genes in H1 cell line. Table S4. The primers of processed pseudogenes (DSTNP2; NAP1L4P1) and their cognate protein-coding genes (DSTN; NAP1L4). Table S5. The list of collected GEO datasets. Table S6. The list of collected EBI datasets

Genes (164): ABCA10 AMZ2 ANAPC1 ANKRD26 ARB2A ATF4 AURKA BMS1 BTN2A1 BZW1 C10orf88 CA5B CALU CBX3 CCT6A CHCHD7 CHP1 CLUH COX20 CXCR2 DDX11 DSTN DTWD2 DTX2 EEF1A1 EEF1B2 EEF2KMT EIF3E EIF3F EIF4A2 EIF4B FAHD2B FANCD2 FARSB FBXO25 FCF1 FNBP1 GAPDH GBA1 GNL3L GOLGA2 GON4L GPHRA GUSB HERC2 HMGB1 HNRNPA1 HNRNPA3 HNRNPC HSD17B7 HTATSF1 IK INTS4 IPO5 KCTD5 KMT5A LDHA LGALS14 LRRC37B LRRFIP1 LSP1 MCTS1 MORF4L1 MRPS31 MSL3 MST1 MSTO1 MT-CO1 MT-ND4 MT-ND6 MYL12B NAP1L4 NONO NPM1 NRBF2 NUS1 PAK2 PDCD2 PDCD6 PDCL3 PDIA3 PDPR PDXDC1 PGAM1 PKD1 PLEKHA8 PMS2 PPIL4 PPP1R2 PRR13 PSMC5 PSMC6 PVRIG RABGEF1 RAC1 RALGAPA1 RNF216 RNF5 RPL10 RPL10A RPL13 RPL13A RPL14 RPL17 RPL21 RPL23A RPL26 RPL27A RPL32 RPL36A RPL37 RPL38 RPL5 RPL6 RPL7 RPL7A RPLP0 RPLP1 RPS12 RPS14 RPS15 RPS2 RPS20 RPS24 RPS26 RPS27 RPS27A RPS28 RPS3A RPS4X RPS7 RPS8 RPSA RRN3 RSL24D1 SBDS SDAD1 SDHA SEC14L1 SEPTIN7 SET SIMC1 SMG1 SMPD4 SORD SRP9 TBC1D2B TEKT4 THOC3 TLK1 TMSB4X TOMM20 TPM3 TTC3 UBE2C USP32 WHAMM YBX1 ZNF37A ZNF420 ZNF746 ZNF777 ZNF799 ZNF816
Column: 13059_2021_2402_MOESM2_ESM.xlsx-Table_S2-Unnamed_1

Genes (149): AK3 AMZ2 ANAPC1 ANOS1 ARHGEF5 ATF4 BPTF BTN2A1 BZW1 C10orf88 CA5B CALU CCDC150 CD99 CHP1 CLUH CPSF1 CROCC DDX11 DSTN DTWD2 EEF1A1 EEF1B2 EEF2KMT EIF4A1 EIF4A2 EIF4B EIF5A ENO1 ERLEC1 FABP5 FAHD2B FAM86B1 FANCD2 FAR2 FARSB FOXO3 GEMIN8 GJA1 GNAQ GNL3L GOLGA2 GON4L GUSB H3-3A H3-3B HAPSTR1 HERC2 HLA-DPB1 HMGB1 HNRNPA1 HNRNPA3 HTR7 IPO5 KCTD5 LRRC37A2 LRRC37B LRRFIP1 MCTS1 MEIS3 MPHOSPH8 MRPS31 MSL3 MSTO1 MTMR9 NANOG NPM1 NRBF2 PARL PCBP2 PDCD6 PDIA3 PDPR PERP PHC1 PKD1 PLEKHA8 PMS2 PPIA PPP1R2 PRKX PRR13 PSMC5 RAB32 RAC1 RHOQ RNF216 RPL10 RPL10A RPL13 RPL13A RPL17 RPL21 RPL23A RPL27A RPL32 RPL36A RPL39 RPL5 RPL6 RPL7A RPLP0 RPLP1 RPS12 RPS15 RPS16 RPS2 RPS20 RPS24 RPS26 RPS27 RPS27A RPS3A RPS7 RPS8 RPSA RRN3 RSL24D1 SBDS SDAD1 SDHA SEPTIN7 SLC2A4 SLC9A7 SMG1 SMPD4 SMURF2 SRP9 THOC3 TMEM183A TMSB4X TPM3 TTC3 TUBA1A TUBB UBE2C UPF3A XRCC6 YBX1 ZNF184 ZNF20 ZNF37A ZNF420 ZNF721 ZNF746 ZNF777 ZNF813 ZNF816 ZSCAN12
Column: 13059_2021_2402_MOESM2_ESM.xlsx-Table_S3-Additional_file_2_Table_S3_The_m6A_levels_of_pseudogenes_and_their_cognate_protein-coding_genes_in_H1_cell_line; 13059_2021_2402_MOESM2_ESM.xlsx-Table_S3-Unnamed_1

Paper: PMC8201931
